Source: Rummagene, which extracts columns of genes from supplementary tables. Genes are given as human symbols even where the study used another organism, and not in the table's order.

Genes (25): TRIM29 FLNB DNM1 LGALS3BP F2 MEN1 TNF IQGAP1 LYN IL1RAP FN1 PRKAR1A SGTA BANF1 AIFM1 SH2B2 PDIA3 VEGFA THRA NDRG1 PLEC FLT1 TBK1 SAT1 CCNT1
Column: 1752-0509-6-97.nxml--Entrez1
Caption: high scores and also present in the initial set (347) are shown in Table **1**  Top 50 genes obtained by analysis of the PPI networkFLT4ST13CBR1DSTAKAP5RGS20GRNMMP14VAC14PGFBHLHE40BCL6SERPINE1MVDPKIASIRPAINHBAFSTL3NOS3IL1BKRT19QKISNAP23PDCD4PIK3CB

Genes (25): SIRPA BCL6 GRN BHLHE40 SNAP23 PGF ST13 DST AKAP5 MVD INHBA VAC14 QKI IL1B MMP14 KRT19 RGS20 FSTL3 SERPINE1 PDCD4 FLT4 PKIA CBR1 PIK3CB NOS3
Column: 1752-0509-6-97.nxml--Entrez1_1

Paper: PMC3483240
